Gene lists read by software from the paper's tables and supplementary files (Rummagene). Names were converted to human gene symbols, whatever the organism studied; row order is not kept.

Genes (281): A2M ABI3BP ACER2 ACTB ADAM22 ADH1B ADK AEBP1 AFF1 ALCAM ANKRD6 ANKS1A AP1G1 APBB1IP APOD ARHGAP24 ARHGAP26 ARMC2 ASH1L ATF7IP2 ATP5F1E ATP5MC3 ATP5ME ATP5MK ATP6V0A1 ATXN7L1 B2M BCAT1 BCL2 BICC1 BMERB1 BMP2K C1QA C1R C1S C3 C6 CABIN1 CALD1 CATSPERD CAV1 CAVIN1 CBLB CCN2 CCN5 CD82 CDC14B CDKN2C CEBPB CFH CLDN5 CLU COBLL1 COL15A1 COL3A1 COL6A2 COPG2 COTL1 COX7C COXFA4 CTNND2 CTSB CTSD CTSS CXCL14 CYB5A DCLK1 DCN DENND2A DENND5B DOCK2 DOCK4 DOCK9 DPT DSG2 EBF1 EGFL6 EGFR EIF1 EIF4EBP2 EIF4G2 EIF4G3 EPAS1 ERBB4 ERBIN EXT1 FABP4 FABP5 FASN FBXO42 FGF14 FLNA FMO3 FNDC3B FOXO3 FYB1 G0S2 GGT5 GM2A GMEB1 GNG11 GRB10 GTF2E2 HBA1 HBA2 HERC2 HIF3A HLA-B HSPA12A ID1 IGFBP7 IL6R INPP5D ISLR ISM1 JMJD1C KLF6 LAMA2 LCP1 LGI4 LGMN LIMA1 LINGO2 LMNA LPL LPP LRMDA LRP1 LSP1 LYAR MANBA MAP4K3 MASP1 MAST4 MCM3AP MCTP1 MEGF9 MFAP4 MFAP5 MGP MGRN1 MGST1 MSR1 MT1X MTCH2 MUC3A NAALADL2 NFIX NLN NLRP12 NMRAL1 NOTCH3 NOVA1 NRCAM NRN1 NUP160 OGA OLFML3 OS9 PCDH9 PCED1B PDGFRA PIGL PLAC9 PODXL POSTN PPP1CB PPP1R12B PRDM10 PRDX6 PRKAG2 PRKRIP1 PRRC2B PRRX1 PTBP2 PTPRJ PTPRQ RALGPS1 RAPH1 RASA3 RBM47 RBP4 RBP7 RBPJ RECK REV3L RGCC RGPD8 RGS5 ROCK1 RPL23 RPL27 RPL30 RPL31 RPL34 RPL35A RPL37A RPL41 RPL7 RPL9 RPN1 RPS13 RPS20 RPS25 RPS26 RPS27 RPS29 RPS3A RRBP1 SAA1 SAMD4A SBF2 SCARA5 SCD SCNN1A SCNN1B SEMA3C SEMA3E SHLD2 SIK3 SIMC1 SLC16A12 SLC20A1 SLC30A7 SLC38A9 SLC44A2 SLC5A3 SLIT3 SNCG SOX5 SPATA6L SPP1 SPX STAT6 STIM1 STK17B STX3 SVEP1 TBXAS1 TF THRSP TLE4 TLN1 TMCO4 TMEM143 TMEM164 TMEM232 TMEM258 TMTC2 TNFRSF10A TPM1 TPRG1 TPSAB1 TPT1 TRIM66 TRIO TSKU TSPO TTC17 UBA52 UBE2E2 UBE2K UBR1 UGGT2 UQCRB USP30 USP53 UVRAG VCAN VGLL3 WDPCP WDR37 WDR59 WWOX XYLT1 ZBTB16 ZFHX3 ZNF280C ZNF385B ZNF621 ZNF777
Column: ACEL-23-e14287-s001.xlsx-Sup_Table_3-Unnamed_28

Genes (33): ANKIB1 CALM2 CAV1 CELF1 COL3A1 COX7C CPM DENND4C DYNLL1 EEF1A1 FASN G0S2 GAPDH HBA2 HLA-DPA1 HLA-DPB1 IL1RN LRRFIP1 MT1X MYL6 NDUFB4 NDUFS5 RBP4 RPL9 RPS18 RPS29 S100B SPP1 SPRED1 TENT5A WSB1 ZEB2 ZNF33A
Column: ACEL-23-e14287-s001.xlsx-Sup_Table_3-Unnamed_35

Paper: PMC11561672 (part 4 of 4)
